Paper: PMC2856690
Source: Rummagene, which extracts columns of genes from supplementary tables. Genes are given as human symbols even where the study used another organism, and not in the table's order.

Column: v1.xml-Table_I-TLR
Genes (10): TLR1 TLR10 TLR2 TLR3 TLR4 TLR5 TLR6 TLR7 TLR8 TLR9
